Paper: PMC7549348
Gene lists read by software from the paper's tables and supplementary files (Rummagene). Names were converted to human gene symbols, whatever the organism studied; row order is not kept.

Column: ncrna-06-00026.nxml--Essential_PSP
Caption: NONO in double-strand breaks (DSBs) repair has been reported by different authors (Figure 4, **Table 1**)  DDR system regulated by essential PSPsNONOSFPQRBM14HnRNP KFUSBRG1DAZAP1HnRNP H3
Genes (6): SMARCA4 RBM14 FUS SFPQ DAZAP1 NONO
